Paper: PMC10299456
Source: Rummagene, which extracts columns of genes from supplementary tables. Genes are given as human symbols even where the study used another organism, and not in the table's order.

Column: jcm-12-04146.pdf-0-Gene
Genes (8): DNMT1, DNMT3A, DNMT3B, GAPDH, MT-ND1, TET1, TET2, TET3
